Paper: PMC11290757
Source: Rummagene, which extracts columns of genes from supplementary tables. Genes are given as human symbols even where the study used another organism, and not in the table's order.

Column: KVIR_A_2384564_SM6899.docx-0-Gene_name
Genes (8): NRXN3, FAM171A2, GAS2L3, NCF2, GRIK1, ALG8, SPAG17, ECH1
